Paper: PMC12555111
Gene lists read by software from the paper's tables and supplementary files (Rummagene). Names were converted to human gene symbols, whatever the organism studied; row order is not kept.

Column: br-23-06-02065.nxml-Table_III-Protein
Genes (11): EDA, TFPI, AR, TF, IL7, IL31, CCL19, CA9, IL36G, CRTAM, MMP7
